Paper: PMC4488429
Gene lists read by software from the paper's tables and supplementary files (Rummagene). Names were converted to human gene symbols, whatever the organism studied; row order is not kept.

Column: pone.0130673.pdf-7-Species
Genes (13): MT-ATP6, MT-ATP8, MT-CO1, MT-CO2, MT-CO3, MT-CYB, MT-ND1, MT-ND2, MT-ND3, MT-ND4, MT-ND4L, MT-ND5, MT-ND6
